Paper: PMC4502471
Source: Rummagene, which extracts columns of genes from supplementary tables. Genes are given as human symbols even where the study used another organism, and not in the table's order.

Column: 13059_2015_682_MOESM8_ESM.xlsx-Table_S5-Table_S5_Centrality_metrics_of_spliceosomal_proteins
Genes (439): PPIH, SMG1, RBM10, CWC15, NONO, SNRNP40, RNMT, RBFOX1, INTS8, XRN2, ZNF207, CRNKL1, STRBP, ZCCHC10, DDX17, PPIG, LSM6, HNRNPU, BAG2, SRSF3, SRRT, FAM50B, RBMX2, SAP130, YBX3, SF3A1, NUP62, DDX27, TPR, PLRG1, EWSR1, INTS12, SENP2, SNRPG, CFAP20, RNF40, DDX41, DHX9, ZC3HAV1, HSPB1, SMG5, HNRNPA2B1, NUP88, SLU7, KPNA1, FUBP3, PDCD7, NDC1, RAN, SAP30BP, FRA10AC1, LSM1, LIN9, EIF2S1, HNRNPAB, RBM22, EIF3I, DDX19B, ESS2, RPP25, KHSRP, BUB3, EIF5B, SNRPB, NUP37, ZRSR2, GEMIN7, TIA1, SMN1, SEC13, KHDRBS1, CELF2, EIF2B4, SF3A2, HNRNPH3, GPKOW, SNRPD1, FBN2, THOC2, EIF2B5, SRSF6, PABPC4, DDX1, CPSF6, SF3B1, NCBP2, ADAR, INTS3, WDR77, STEEP1, RPP21, CLNS1A, CELF1, CCNQ, SF3A3, POMZP3, PPIL3, PCBP3, NUP42, SNIP1, U2AF2, EFTUD2, CEBPD, CD2BP2, FRG1, HNRNPL, PRMT5, DDX42, CPSF1, PRPF38B, PRPF3, CTNNBL1, HNRNPC, PTBP1, XPO1, SNRPD2, TRA2A, TRIM24, EIF3H, SFPQ, SUGP1, GEMIN5, NUP54, MAGOH, DHX8, FUBP1, U2AF1, CBX3, CCAR2, CIRBP, STRAP, AGGF1, SART1, UPF2, SRSF2, RBM17, PHF5A, CCAR1, DHX16, MBNL1, CWC27, RPP40, SRSF7, RPP38, CCDC12, RPLP1, GEMIN4, RACK1, TCERG1, SRSF1, AQR, ID1, GEMIN6, WBP4, PPWD1, PRCC, RALYL, ILF2, SNRNP200, SNW1, DDX3X, PTBP2, EIF4A2, EIF3J, EIF3C, RBM4B, SRSF11, ARGLU1, CSTF2, CPSF7, SRSF4, XPO5, SART3, SREK1, HNRNPA1, CLASRP, NCBP3, SRSF9, RBFOX2, CDK11A, LSM4, LUC7L2, DPF2, NUDT21, ELAVL1, IGF2BP3, TRIR, EIF4B, ALYREF, XRCC5, EIF2B3, PPP1CA, SNRPC, RBM7, DHX30, DDX56, HNRNPK, CHERP, THOC7, CDK13, RANBP9, CELF3, SUGP2, CWC22, HNRNPDL, QKI, SNU13, NUP155, LSM2, SNRPA, ZC3H13, PPIL2, RANBP2, KHDRBS3, NUP214, SNRPE, SNRPB2, EIF2B1, NUP210, HNRNPF, SNUPN, RAVER2, NPM1, THOC1, WBP11, CASC3, ZBTB35, PNN, EIF2S2, PPIL4, HTATSF1, SF3B3, DDX19A, THRAP3, NKAP, CPSF3, RAE1, SUMO1, DEK, COIL, DDX6, SERBP1, EEF1A1, FUS, PYDC1, HNRNPD, SYMPK, RBM23, LSM5, CPSF2, NUP43, EIF3B, PRPF8, HNRNPR, NAA38, ZCCHC8, EIF3A, BCLAF1, PRPF6, DHX38, XPOT, EIF1, PRPF40A, RUVBL1, TIAL1, FAM32A, SMNDC1, PCBP4, ACIN1, RBM8A, ZNF830, NMD3, RNF34, RALY, TACC3, XAB2, PRMT1, CDK10, PPP1R8, RNPS1, UBE2I, NUMA1, SMU1, POP5, CSTF3, DDX3Y, DDX18, SF3B4, RBM14, ERH, U2SURP, RBMXL2, RBM15, THOC5, SCAF11, EIF2S3, EIF4E, HSPA2, NUP205, PAIP1, PPIE, LSM3, NUP153, RBBP6, SNRNP70, RBM26, MFAP1, CWC25, BUD31, DDX20, MATR3, ETF1, TXNL4A, SF3B2, CDC5L, NXT2, RANGAP1, PRPF18, ILF3, SNRPF, JUP, WDR83, RBM4, MAGOHB, SF3B6, EIF3G, PABPC1, HSPA8, HNRNPA0, UPF1, NUP107, MLST8, TGS1, RNF113A, HNRNPM, PUF60, PRPF19, PPP2R3A, SEC14L2, DHX34, PRPF38A, DDX50, HNRNPH1, RBMX, NUP98, KPNB1, EIF4EBP1, HNRNPH2, TOE1, ELAVL3, NXF1, PPIL1, EIF2B2, SYNCRIP, SRRM1, NCOR1, UPF3A, TTC14, RBM42, PRP4K, RBM5, SRSF5, SLC7A9, PQBP1, SAMD4A, BCAS2, NCBP1, PRPF4, HNRNPUL1, DDX46, NUP85, PNISR, WDR70, TFIP11, CSTF1, EIF3D, SF1, RBM39, KPNA2, LSM7, HNRNPLL, HNRNPA3, EIF5, MTREX, SNRNP27, SCAF8, SRSF10, THOC6, NUP58, DDX21, NUP50, IK, ELAVL4, NSRP1, EIF4A3, PABPN1, RBM25, SRPK1, ISY1, SNRPN, RAVER1, EIF4G1, NXT1, SNRPA1, SMG7, RPP30, PCBP2, EIF3E, SRPK2, YBX1, DDX5, PHAX, UBL5, BUD13, SAP18, XRCC6, EIF3F, SRSF8, NUP133, YJU2B, DDX39A, SNRPD3, DNAJC6, C9orf78, LUC7L, DHX15, INTS11, CDC40, PCBP1, PRPF31, NXF2B, HAS1, ZNF346, SMG6, POP4, RPP14, SRRM2, TRA2B, GPATCH8

Column: 13059_2015_682_MOESM2_ESM.xlsx-Table_S1A-Table_S1A_Proteins_that_constitute_the_nodes_in_the_PS-network_and_sources_linking_them_to_the_spliceosome; 13059_2015_682_MOESM2_ESM.xlsx-Table_S1C-Unnamed_1
Genes (548): CRNKL1, GEMIN6, PNISR, MAGOH, AAAS, RBMXL1, ILF3, ELAVL1, RNF40, LSM4, TET1, SMG5, EIF4A2, INTS2, SRSF6, RAE1, NUP133, CD2BP2, XRCC5, CTNNBL1, XAB2, HNRNPR, PPIL3, HMGXB3, THOC7, PABPN1, PHAX, EIF3J, CIRBP, HNRNPF, YBX3, KPNA1, SNU13, WBP4, PTBP1, DDX50, EIF3B, SYMPK, CDK13, ZC3H18, IGF2BP3, SLC7A9, SNRNP48, RBBP6, SNRPD1, RBM39, CWC15, PPIL1, PYM1, PAIP1, NUP205, RBM27, ZMYM3, SAP130, CBX3, DYRK3, CELF6, MAGOHB, POP5, PRMT5, NUP210, SMU1, RBM15B, NONO, DDX41, RAN, DDX19B, SF3A3, AGGF1, U2SURP, PPP2R3A, DHX9, DHX15, PRPF38B, CHERP, RBM45, PNN, RAVER1, NUP35, SART3, RBM8A, MATR3, BUD31, CWC27, SAMD4A, LSM3, EIF4A3, RBM3, XPO1, RAB43, RNGTT, SNRPB2, ZMAT5, HNRNPCL1, RBM25, KHDRBS1, ZNF830, SREK1, SNW1, SRSF10, RBMX2, ZNF346, RBM22, EIF4EBP1, KHSRP, SYF2, CACTIN, PRPF4, SF3B2, INTS3, C9orf78, INTS4, PRPF39, PRPF40A, PCBP3, NUMA1, SRSF9, NUP214, ZC3HAV1, DDX23, CSTF1, SEC31B, INTS12, UPF3A, DHX36, INTS10, THRAP3, SRSF5, UPF2, SNRPD3, CFAP20, ADARB1, SNRPG, RBM15, NUP98, BAG2, PRPF18, DNAJC8, ZNF207, SRRM2, HNRNPA1, DDX5, CLK1, DHX34, SNRPB, EIF4B, HNRNPH3, SNRPC, HNRNPU, SNRNP40, RNF213, PPIL2, NDC1, DDX18, SNRNP27, LENG1, CWC25, RPP40, RBM47, STRBP, FUBP3, NUP37, MSL1, PELO, ZMAT2, CSTF3, NCBP2, TGS1, ESRP2, SRSF3, DPF2, ID1, DDX3Y, RNPS1, PRPF38A, EIF2S3, PCBP1, XPO5, HSPA2, FRA10AC1, SAP30BP, RBMXL2, PRPF19, SFPQ, NUP62, DNAJC6, HSPB1, EIF4E, NRIP2, DHX38, ZFR, LSM7, NUP155, PUF60, PQBP1, NUP42, BUB3, SF3B1, BCAS2, U2AF2, POP7, CELF3, DDX6, NUDT21, SNUPN, EIF3C, PABPC1, MOV10, NUP153, DHX8, RBM23, HNRNPUL2, PPIH, RBFOX1, SNRPF, INTS6, RBMX, RBFOX2, PCF11, INTS8, TIA1, TACC3, NCBP1, TOE1, GPATCH8, SRRT, THOC6, MSL2, DHX40, SNRPA1, RBM4, ZBTB12, PPIL4, STRAP, SRSF12, OPRPN, HNRNPA2B1, HNRNPA3, USP39, SF3A1, QKI, POP4, CPSF1, DHX30, DEK, EIF5, IK, EIF3I, NUP107, ACIN1, NAA38, FUS, PAXBP1, SPHKAP, EIF4G1, SMG6, ZNF326, CHAMP1, EIF2S2, SMG7, ESRP1, PRP4K, NCBP3, SUGP2, LUC7L, F12, SNRPN, CDK10, SERBP1, TFIP11, ALYREF, RNF34, SF3B3, LIN9, SNRNP35, HNRNPCL2, TRA2B, EIF2B5, NCOR1, ILF2, GEMIN4, DHX57, SART1, MTREX, ZRSR2, YJU2, NMD3, CPSF2, CPSF6, SUGP1, RNPC3, INTS11, SYNCRIP, NXF2B, DDX27, RPP21, RBM7, EIF2B2, NXF1, SMG1, KIN, ARGLU1, HNRNPAB, EIF2B1, NUP54, FBN2, FRG1, RGPD2, NUP58, HNRNPK, RPP30, ZCRB1, DDX21, RBM5, RRAGA, PTBP2, YJU2B, SENP2, BCLAF1, LSM2, COIL, HAS1, CASC3, INTS6L, MBNL1, HTATSF1, RBM38, FIP1L1, SCAF8, GPATCH11, EIF2S1, HNRNPC, DHX16, CCDC12, ELAVL3, RBM14, THOC1, CELF1, WDR83, RNMT, PRPF3, FUBP1, NOSIP, SF3B5, WDR70, DDX39A, YBX1, NUP160, SRSF11, TPR, TCERG1, RBM4B, PPWD1, THOC5, XRN2, SCAF11, HNRNPA0, HNRNPDL, ERH, SF3B6, INTS7, NUP50, WBP11, SMN1, GEMIN2, TTC14, ADAR, DQX1, TRIM24, NUP85, SCAF4, HNRNPUL1, SEC14L2, TMEM171, UPF1, ZC3H11A, DDX20, MLST8, ELAVL4, RBM10, RANBP9, RANBP2, BCAS1, JUP, SRSF7, THOC2, SAP18, AQR, PPP1CA, RANGAP1, CPSF4, CLNS1A, LSM1, KPNA2, PRPF8, RBM42, PRPF31, PRPF6, ZC3H4, HBS1L, DDX17, EIF2B3, ISY1, EEF1A1, HSPA8, NKAP, PHF5A, EIF3F, CCAR1, SF3B4, NSRP1, GPKOW, SDE2, SNRPD2, FAM50B, U2AF1, DDX39B, LUC7L2, PPIG, DNAJC13, ZCCHC8, CCNQ, INTS1, SRSF2, NUP88, THOC3, ZCCHC10, HNRNPH2, BUD13, PYDC1, RPLP1, ETF1, EFTUD2, NUP188, CSTF2, TIAL1, MFAP1, EIF1, NUP43, XRCC6, DDX1, RALYL, PRCC, SNRPA, DBR1, EIF2B4, SF1, RUVBL1, TRIR, EIF3E, CLASRP, SLU7, AAR2, PCBP4, ELAVL2, CELF2, GEMIN5, LSM6, SNRPE, SUMO1, UBE2I, RACK1, HNRNPH1, PPP1R8, EIF3H, ZBTB35, EWSR1, EIF3D, EPB41L4B, GEMIN8, HNRNPL, SRPK2, MBNL3, GPATCH1, SNRNP70, CELF4, CDK11A, EIF3A, PRMT7, CPSF3, RNF113A, CWC22, CDC5L, WDR77, CPSF7, NPM1, INTS9, STEEP1, SNIP1, RBM26, NXT2, CDC40, ZC3H13, TXNL4A, NXT1, XPOT, PCBP2, PPIE, SF3A2, EIF5B, MBNL2, SMNDC1, SRPK1, SEC13, SRSF4, HNRNPD, HSPA1A, PLRG1, EIF3G, CCAR2, SFSWAP, INTS5, DDX56, POMZP3, PDCD7, DHX35, RPP14, DDX19A, SRRM1, LSM5, PRMT1, ESS2, DDX46, SRSF8, SNRNP200, RBM17, UBL5, KPNB1, KHDRBS3, RALY, SNRNP25, RAVER2, HNRNPM, RPP38, CEBPD, DDX3X, RNF20, TRA2A, PABPC4, GEMIN7, GPATCH3, FAM50A, SRSF1, NUP93, DDX42, HNRNPLL, RPP25, FAM32A

Column: 13059_2015_682_MOESM12_ESM.xlsx-Table_S7A-Table_S7A_PPIs_detected_by_IP-MS_and_estimated_through_the_PS-network_for_SRSF1
Genes (662): RPP38, RPL10A, IK, PPIL3, RPS25, DHX35, SF3B3, MLST8, STRBP, HNRNPA3, HNRNPA1, RPL37, LSM1, PHC2, UPF3A, OPRPN, RTCB, SDE2, ERH, RBM10, HNRNPH2, DDX21, TRA2B, KHDRBS1, NOL10, EWSR1, EIF4A3, DDX6, ID1, QKI, IGK, RPS28, XAB2, RPL23A, H3-3A, RBM17, EIF4E, RPL27A, FRG1, KIN, NONO, TIAL1, PRCC, GPATCH8, PRPF31, CD2BP2, SNRNP35, HTATSF1, EIF4A2, IGF2BP2, RPS18, HNRNPLL, NUCLEOLIN, AGGF1, MRPS22, FUBP1, CELF1, MSL2, CWC27, RNF40, DHX38, SRSF5, SRSF4, RPL34, FXR2, XRCC5, RPS6, RPL36A, DST, CFAP20, CSTF1, THRAP3, RBM23, SRSF6, PHF5A, RPS19, NAA38, INTS10, RPL12, RALY, RPL31, DDX23, RBM15, NXF1, FXR1, RBMX2, PRPF8, RAVER1, RPP14, LSM3, RPP21, H3-5, CPSF1, NUP210, SNRPD3, DHX15, STRAP, RBM27, KNOP1, MAGOHB, NUP93, SMNDC1, PRPF40A, ARGLU1, UPF2, RBM25, PABPC1, ZC3H4, RPS16, RAN, LUC7L, RPL37A, YTHDC2, GLYR1, PCBP2, AQR, KPNA1, SRPK2, GPATCH3, RPL27, EIF3E, RPLP0, SNUPN, RNPS1, MAGOH, MTREX, NUP43, NUP35, NOSIP, RBM28, NCBP1, EIF3I, DEK, ADAR, H2BC15, BUD31, INTS8, POLR1B, RPL28, KHDRBS3, EIF4B, RBMX, DDX39B, CTNNBL1, RBMXL1, XRN2, RBM22, BRIX1, UBC, WBP11, CASC3, TRA2A, DDX17, RNF113A, PRMT1, SRSF8, HNRNPCL1, SRRM1, UBE2I, SYF2, FAM50A, DQX1, PPIG, ISY1, PWP1, DDX24, NUDT21, PABPC4, RBM5, H1-3, NUP214, RPP40, RPL18A, POMZP3, MRPL13, EIF3H, VIRMA, RANBP2, CLNS1A, HSPA2, MATR3, RPS3, NCBP3, DDX56, SNRPN, RNF34, EIF2B4, SNIP1, LARP1, NKAP, LSM2, SLC25A6, AAR2, DDX42, HSPA1A, RBM4B, THOC3, NSRP1, SNRPA, NUP107, CPSF2, LUC7L3, ESRP2, HNRNPUL1, SNRPE, INTS2, LSM7, GEMIN6, PPIL1, ZNF207, RPS12, PELO, NPM1, RPL9, RPL26, NUP58, PRMT5, HNRNPC, YBX1, RACK1, EIF2B5, DDX3Y, SMU1, PYM1, SEC13, CELF6, EIF2B3, CPSF7, USP39, RBM26, SNRNP70, INTS7, PRPF18, EIF2B1, DDX19B, YJU2B, H2BC14, NUP160, DNAJC8, RNMT, NAT10, INTS5, SFPQ, ELAVL3, HNRNPA2B1, INTS1, HNRNPA0, SYMPK, CCT4, DDX20, MYBBP1A, TTC14, PNISR, CWC25, ZC3H11A, INTS6, FIP1L1, CCDC86, RPL13A, HNRNPD, SAP18, NUP205, ZBTB35, STEEP1, RPLP2, RBM34, CHERP, MRPS18B, RANGAP1, RPL19, SUGP1, EIF4EBP1, RBM15B, SRSF9, RPL36AL, RBMXL2, SNRPA1, U2AF2, ACIN1, H2BC18, HBS1L, GEMIN7, H1-2, SCAF8, RPL17, LSM4, CDK13, RPLP1, KRT13, BCAS2, U2AF1, EPPK1, KHSRP, POLR2C, HNRNPAB, GPATCH11, ZCRB1, TIA1, CELF3, RUVBL1, SAP30BP, DDX27, DPF2, INTS4, BUD13, EEF1A1, RNF20, BAG2, CBX3, CDK11A, DHX36, H2BC12, MBNL1, TGS1, TPR, ETF1, EIF3A, YBX3, XPOT, SF3B5, SNU13, SRRM2, PCBP4, LSM6, SNRPB, RPP25, EIF5, PCF11, RBM7, SERBP1, GEMIN2, XPO1, DDX1, SF3A3, NRIP2, DNAJC6, NXF2B, RBM47, HNRNPH3, SLTM, SLU7, DDX18, EIF1, THOC7, NUP188, PQBP1, WDR77, POLR2B, SUGP2, CCDC12, HSPA8, SNW1, EIF3F, BUB3, SENP2, PRPF4, CLK1, CPSF4, ESS2, PNN, RPL29, MSL1, ZMAT2, GPKOW, WBP4, RBM38, PLRG1, NDC1, RBM39, F12, EIF3J, RPL35, SNRPC, POLDIP3, SFSWAP, CAPRIN1, SREK1, LUC7L2, PPP2R3A, CDC5L, SMG5, ZC3H18, WDR83, RGPD2, FUBP3, RBM3, MBNL3, PTBP1, POP7, ZNF346, EIF2B2, MFAP1, WTAP, HNRNPR, DDX39A, DYRK3, SMG1, RPL4, SPHKAP, RANBP9, SNRNP27, BCAS1, SRSF2, RPS7, CPSF3, SMN1, RPS15A, INTS11, CPSF6, LIN9, XPO5, RNPC3, RPL7L1, SRRT, NUP42, PPP1CA, DBR1, PGAM5, PAXBP1, NXT1, KPNB1, EFTUD2, DDX54, POP5, RPP30, PRMT7, SCAF1, SF3B4, FUS, TSLIG3A, POP4, FRA10AC1, RNGTT, RBFOX1, SRSF10, CCAR2, NXT2, PPWD1, NUP50, PPIL4, HMGXB3, DHX8, RAB43, RSL1D1, RPL18, C9orf78, UPF1, TRIM24, CWC22, DHX30, PRPF19, CIRBP, TACC3, UBL5, AAAS, PPIL2, DDX46, IGF2BP3, INTS3, USH2A, DDX3X, SON, U2SURP, SRSF7, INTS12, GEMIN4, COLEC11, CCNQ, CHD1, RBM8A, SMG6, RBM4, EIF3C, CELF2, ZRSR2, EPB41L4B, MOV10, CLASRP, SNRNP25, NOP2, YJU2, CCAR1, RAVER2, SART3, RPL6, RAE1, NUMA1, INTS6L, KRI1, DDX19A, ZC3H13, H1-10, SF3B2, SNRNP48, PRPF39, XRCC6, RPL14, DHX9, HSPB1, TMEM171, TOE1, RPS17, FMR1, KPNA2, NUP37, SAP130, SMG7, TET1, SCAF11, ELAVL1, SAMD4A, PDCD7, PRPF3, SNRPF, CDC40, GEMIN8, RBM14, HNRNPU, CEBPD, SNRPG, FAM32A, HNRNPCL2, CRNKL1, POLR2A, SLC7A9, DDX5, SF3B6, RBFOX2, CSTF2, SUMO1, HNRNPK, ZNF326, TCERG1, ILF3, SRPK1, ZFR, ZMAT5, ZCCHC8, SRSF11, SART1, PYDC1, SNRPD1, EIF5B, JUP, SEC14L2, SNRPB2, NCBP2, NUP155, PPIE, RPL36, RRAGA, HNRNPL, RPL35A, CELF4, SRSF3, SF3A2, EIF3D, CDK10, RPS4X, ADARB1, PPIH, ZNF638, HNRNPF, TXNL4A, DHX57, ZMYM3, NUP98, CWC15, NUP62, COIL, SF3B1, THOC2, TRIR, PPP1R8, DDX41, LYAR, RPS5, ZBTB12, NCOR1, HUWE1, DHX34, AFG2A, LENG1, THOC6, DHX16, MBNL2, RTTN, RPL11, ELAVL4, NUP153, PHRF1, PUF60, NUP133, PABPN1, PCBP1, NUP85, RBM42, SNRPD2, DDX50, DNAJC13, PCBP3, PTBP2, THOC1, EIF3B, TFIP11, SF3A1, H3-4, SNRNP40, RBM45, SCAF4, HNRNPDL, THOC5, NMD3, GEMIN5, CHAMP1, LSM5, HNRNPM, ZCCHC10, EIF2S2, RPS10, EBNA1BP2, SRSF1, ESRP1, SYNCRIP, PRPF38A, WDR70, PRPF38B, ZC3HAV1, INTS9, NUP88, RPL8, EIF3G, EIF2S1, HAS1, RALYL, HNRNPUL2, RPL7A, NUP54, RBBP6, RNF213, BCLAF1, SRSF12, PHAX, PRPF6, HNRNPH1, CSTF3, SNRNP200, GPATCH1, CACTIN, EIF4G1, PRP4K, ILF2, ALYREF, FAM50B, EIF2S3, SEC31B, SCMH1, ELAVL2, PAIP1, ZNF830, SF1, DHX40

Column: 13059_2015_682_MOESM12_ESM.xlsx-Table_S7B-Table_S7B_PPIs_detected_by_IP-MS_and_estimated_through_the_PS-network_for_hnRNPA1
Genes (649): NUDT21, PRPF19, RPL35A, DHX40, RNF40, DHX34, PPP2R3A, RPS13, CELF3, EIF2S3, SERBP1, XRN2, CCNQ, CELF1, MSL1, DDX41, RPLP1, RBM27, THOC1, CELF4, KRT79, RPS24, RPL35, TIA1, PRPF18, U2AF1, FAM50B, RBM10, DDX17, EIF2B5, DPF2, RPS3A, SF3B6, RPP25, FAM120A, RBM23, EBNA1BP2, RBM8A, HNRNPUL2, H2BC5, EIF3G, RBM7, NCBP1, TIAL1, HMGXB3, SREK1, RPL36A, ZFR, MRPS18B, HNRNPK, DDX28, PABPC4, NUP93, RANGAP1, ZBTB35, SMG1, HNRNPUL1, RPLP0, ZC3H11A, EIF2B4, RAVER2, USP39, DDX20, SEC14L2, HNRNPH1, LSM1, FUS, UPF2, NUP153, ZC3HAV1, RANBP9, HSPA8, INTS4, MRPS25, RBM4, MRPS23, RBBP6, RPL31, WDR77, RNGTT, TSLIG3A, LSM2, PCBP3, GPATCH11, BUD31, XPO1, SNRNP40, SART1, NCBP2, LSM7, ERH, RPS18, PUF60, RPS5, FRG1, THOC6, DDX50, STAU2, SNRPA, PRPF31, RPS19, XPOT, HNRNPCL2, BAG2, SRSF9, NSRP1, THOC2, NUP133, EIF3A, ZNF346, PRMT5, ELAVL2, FTSJ3, HNRNPDL, MRPS35, THOC7, EIF2S2, EIF4A3, CFAP20, QKI, NUP50, SUGP1, GPATCH8, EIF4A2, GEMIN6, EIF3I, RBMXL1, PRPF40A, MBNL1, ADARB1, GEMIN7, SNRPB, LARP1, DHX38, CIRBP, RPL8, ZMAT2, NUP155, CEBPD, SNRPD2, SPHKAP, TET1, RNF20, RPS10, KRT9, F12, ZMAT5, NXT1, SRRT, RPL29, PRPF38A, SFPQ, UPF3A, MRPS34, AAAS, PRMT1, RPP40, ISY1, HNRNPA3, SMG7, HNRNPCL1, RANBP2, RRP8, EIF3D, UBE2I, ZNF207, NUP35, HSPA1A, THOC5, ZBTB12, MRPS9, EIF2B1, ZMYM3, RBMX2, KRT1, ELAVL3, YBX3, ZRSR2, MKI67, ZNF830, CLNS1A, YBX1, LSM4, RRAGA, DDX3X, DEK, NUP205, U2AF2, ID1, KRT75, NUP85, NUP88, TMEM171, DDX19A, WDR70, PPIH, SRSF4, YJU2, PRPF38B, CPSF6, RUVBL1, AGGF1, RPS15A, SNRNP35, KRT14, ZCCHC8, RPLP2, PPWD1, RNF213, PYM1, DDX5, SART3, EIF3J, HNRNPA2B1, ILF3, DDX23, DNAJC6, MLST8, NDC1, SMNDC1, MSL2, NCBP3, TFIP11, PPIL1, H2AC17, PPIL3, CDC5L, CPSF1, PQBP1, MBNL3, PELO, PDCD7, ERAL1, DDX21, HNRNPC, SNRPN, NUCLEOLIN, PRP4K, SCAF4, RNF34, DYRK3, SNRPD1, AQR, NUP37, MRPS22, RBM3, MATR3, PCBP4, NUP188, PTBP2, CWC27, PHAX, SNRPC, UPF1, ELAVL4, CELF6, COIL, DBR1, EIF4EBP1, INTS12, ZCCHC10, CDK11A, DDX3Y, NUP54, ESRP1, CWC15, H2AZ2, PYDC1, STRAP, RPL6, SF3A2, HNRNPH2, RPL26L1, HNRNPA0, SRSF3, LSM6, ESS2, PPIE, CHAMP1, YJU2B, FUBP3, SAMD4A, CCDC12, CASC3, TRA2A, RNF113A, GEMIN8, H1-2, SRPK2, RPL14, MRPS5, SFSWAP, SF3B3, SF3B2, EIF2B3, POP7, NXT2, TUBB, XRCC5, ZC3H4, PRPF6, MRPL15, GPATCH3, DDX18, NKAP, PCBP2, PCBP1, CCAR1, KHSRP, SMN1, DDX1, INTS6, NXF2B, DNAJC9, MAGOH, IGF2BP3, INTS10, H1-3, TTC14, NCOR1, STRBP, SLC7A9, ACIN1, NMD3, SAP18, RPS7, PLRG1, HTATSF1, SYNCRIP, CACTIN, MAGOHB, PCF11, DDX56, RPS17, DDX39B, RNMT, SENP2, RBM45, RPS12, ZC3H18, RPL9, RBFOX1, KIN, HBS1L, RPL37A, LIN9, CSTF2, FRA10AC1, INTS9, LSM3, DHX30, GPATCH1, FAM32A, DHX16, TCERG1, SRSF2, SF3A3, HNRNPAB, EIF5, INTS5, H1-10, TPR, ADAR, RBM14, SEC31B, RBM38, RNPS1, PLOD3, RAE1, SUGP2, UBL5, NAT10, RBM39, RBM47, PTBP1, RBFOX2, NUMA1, RAVER1, LUC7L2, RPL27, NUP210, DDX27, STEEP1, SRSF7, EIF3H, RBM4B, ZCRB1, MRPS15, SRSF12, FAM50A, NUP107, NONO, BSCL2, EFTUD2, DLGAP3, KHDRBS3, HNRNPA1, EIF3E, HNRNPLL, XRCC6, SRSF5, PNISR, SF3B1, WDR83, SNRPG, SRPK1, EIF2B2, GEMIN5, SDE2, RBM22, DNAJC8, DHX9, OPRPN, SUMO1, PRPF4, RAN, JUP, CPSF7, PPIG, IK, SMG6, WBP11, ILF2, SF3A1, EIF3F, H3C13, SNRNP200, EIF1, CDK13, FIP1L1, PNN, GEMIN4, MRPL1, DHX36, HAS1, FBN2, PWP1, PPIL2, GPKOW, ETF1, SMG5, AHNAK, RBM25, NUP160, SF3B5, PRCC, PABPN1, CPSF3, HSPB1, RACK1, MTREX, FUBP1, SNRNP25, RALY, DHX57, CPSF2, NUP214, DHX35, CDK10, DDX39A, DNAJC13, SMU1, RPP14, NPM1, TRA2B, HSP90AA1, ACTG1, SNRPE, RBM15, XAB2, RBMX, ELAVL1, XPO5, SRRM1, CELF2, MRPL45, BCAS2, HNRNPD, RPS11, HP1BP3, RPS28, DDX46, RPP38, SNRPD3, ESRP2, SF3B4, RBM42, EPB41L4B, TRIM24, H2BC12, TACC3, DHX15, CSTF1, H2AC6, ALYREF, MRPS7, NAA38, ARGLU1, THOC3, RPL26, INTS7, DDX6, SRSF8, DQX1, RPL4, SNRPF, MRPL12, RBMXL2, NUP43, SRSF1, RGPD2, CWC22, H2BC15, SNU13, INTS8, PRPF8, TUBA1C, EIF3C, MFAP1, NOSIP, PPP1R8, NUP98, PRMT7, EIF4B, RBM26, HNRNPL, CBX3, LSM5, SF1, POP4, HNRNPF, DDX42, MBNL2, EEF1A1, FAU, LUC7L, SRSF10, SNW1, SYF2, CDC40, KPNA1, INTS6L, SCAF11, TOE1, SRSF6, SAP30BP, C9orf78, SLU7, RPL34, SRSF11, CLK1, RSL1D1, CTNNBL1, RPP30, SYMPK, SRRM2, BCLAF1, MRPL22, H2AC12, BUB3, CRNKL1, PRPF3, WBP4, RBM5, MRPL44, RPL19, HNRNPH3, EIF4E, CD2BP2, EIF2S1, RPL15, RPL32, KPNA2, DHX8, DDX19B, RBM17, RPP21, RPL28, EIF5B, RPS4X, NUP42, MRPL43, PAXBP1, SNUPN, KHDRBS1, SNRNP27, HNRNPU, RPL23A, POMZP3, PRPF39, SNIP1, RALYL, PHF5A, CSTF3, ZNF326, CHERP, GEMIN2, EIF3B, PLOD1, HNRNPM, CPSF4, RPL10L, CLASRP, ZC3H13, AAR2, MRPS17, RNPC3, RPL11, PABPC1, RPS3, U2SURP, TRIR, MRPS27, SCAF8, SNRPA1, INTS2, HSPA2, SNRNP70, SNRPB2, THRAP3, PPP1CA, MOV10, NOP2, LENG1, KPNB1, IGF2BP1, INTS3, SEC13, NXF1, INTS11, BCAS1, POP5, EIF4G1, INTS1, CCAR2, PAIP1, HNRNPR, SNRNP48, PTCD3, NUP62, TXNL4A, RBM15B, TGS1, NUP58, PPIL4, BUD13, RAB43, CWC25, NRIP2

Column: 13059_2015_682_MOESM3_ESM.xlsx-Table_S2B-Table_S2B_Number_of_PPIs_per_protein_predicted_by_the_PS-network_versus_deterministic_modeling
Genes (197): RBM5, RBM23, FRG1, SRSF5, CRNKL1, XAB2, IK, HNRNPA0, PRMT5, ZNF207, CDC5L, NKAP, PTBP1, TTC14, LSM3, CIRBP, PABPC1, HNRNPD, SNRPF, SF3B6, CLNS1A, RBFOX2, MATR3, ID1, SNU13, SRSF2, CWC27, WDR83, FAM32A, SNRPE, SMNDC1, PPIG, PLRG1, BAG2, PRPF38A, DHX15, PTBP2, SRSF3, AQR, SNRNP200, SRSF6, CWC22, SART1, RACK1, BUD13, MFAP1, RBMX2, MAGOH, QKI, RBM17, SAP18, U2AF1, RNF113A, SRSF1, UBL5, WDR77, PRPF40A, PPIL3, CCAR1, PPP1CA, PPP1R8, SNRPD1, ARGLU1, NSRP1, CDC40, LSM4, BUD31, SRPK1, SF3A1, PPIL1, RBM42, RBM39, DDX5, SLU7, TRA2A, PPIL2, GPKOW, RBM10, EIF4A3, SNRPD3, PRPF6, SNW1, ILF3, RNPS1, NCBP3, RBMX, LSM2, U2AF2, SYNCRIP, HNRNPK, DDX46, SF3B1, KHDRBS1, ISY1, SNRPD2, LSM7, SNRPC, HNRNPF, YJU2B, TOE1, SRSF10, SRSF9, CTNNBL1, PPIE, BUB3, SNIP1, PRPF4, HTATSF1, CELF1, RBM25, RBM8A, BCAS2, HNRNPU, SRPK2, SF3B4, U2SURP, SRRT, HNRNPM, SUGP1, SNRPB2, ZCCHC10, SF1, PQBP1, ZNF830, SF3A3, STEEP1, KHDRBS3, HNRNPC, PHF5A, HNRNPH2, HSPA8, SNRPB, PCBP1, AGGF1, YBX1, THOC1, CWC15, SRRM2, PCBP2, DHX16, CD2BP2, PRCC, LSM6, LSM5, HNRNPH1, RBM7, CHERP, SF3B2, JUP, SNRPG, PPIL4, SAP30BP, CCDC12, DDX41, THOC5, PPIH, ELAVL1, WBP11, DNAJC6, NCBP2, SF3B3, DHX9, NCBP1, SNRNP27, DHX8, SNRPA1, PRPF31, HNRNPUL1, PRPF3, NAA38, RBM4, HNRNPH3, DDX42, EFTUD2, SMU1, DDX17, DHX38, SF3A2, HNRNPA1, HSPB1, LUC7L, ACIN1, HNRNPAB, PRPF19, ESS2, PUF60, SMN1, RBM22, SNRPA, CCAR2, SRSF4, TRIR, SNRNP70, PRPF8, RALY, TRA2B, FRA10AC1
